Paper: PMC12802252
Gene lists read by software from the paper's tables and supplementary files (Rummagene). Names were converted to human gene symbols, whatever the organism studied; row order is not kept.

Column: 12886_2025_4546_MOESM1_ESM.docx-0-Cell_surface_markers
Genes (10): THY1 CD14 CD19 CD34 PTPRC ALCAM PECAM1 CD44 ITGB1 NT5E
